Paper: PMC13691250
Gene lists read by software from the paper's tables and supplementary files (Rummagene). Names were converted to human gene symbols, whatever the organism studied; row order is not kept.

Column: mmc3.xlsx-Sheet1-Unnamed_1
Genes (13): CCL11, CCL16, CCL2, CCL20, CCL22, CCL23, CCL24, CCL28, CCL3, CCL4, CCL4L2, CCL5, CCL7

Column: mmc3.xlsx-Sheet1-Unnamed_8
Genes (17): CCL11, CCL16, CCL18, CCL19, CCL2, CCL20, CCL22, CCL23, CCL24, CCL25, CCL28, CCL3, CCL4, CCL4L2, CCL5, CCL7, CCL8

Column: mmc3.xlsx-Sheet1-Unnamed_14
Genes (9): CXCL1, CXCL10, CXCL14, CXCL16, CXCL2, CXCL3, CXCL5, CXCL6, CXCL8

Column: mmc3.xlsx-Sheet1-Unnamed_21
Genes (11): CX3CL1, CXCL1, CXCL10, CXCL14, CXCL16, CXCL2, CXCL3, CXCL5, CXCL6, CXCL8, CXCL9

Column: mmc3.xlsx-Sheet1-Unnamed_27
Genes (34): IL10, IL10RA, IL12A, IL12B, IL12RB1, IL12RB2, IL13, IL15, IL15RA, IL16, IL17C, IL18, IL18BP, IL18R1, IL18RAP, IL1A, IL1B, IL1R1, IL1RN, IL2, IL21, IL23A, IL23R, IL24, IL27, IL2RA, IL2RB, IL32, IL4, IL4R, IL6, IL6ST, IL7, IL7R

Column: mmc3.xlsx-Sheet1-Unnamed_34
Genes (33): IL10, IL10RA, IL12A, IL12B, IL12RB1, IL12RB2, IL13, IL15, IL15RA, IL16, IL17C, IL18, IL18BP, IL18R1, IL18RAP, IL1A, IL1B, IL1R1, IL1RN, IL20, IL21, IL23A, IL24, IL26, IL2RA, IL2RB, IL32, IL4, IL4R, IL6, IL6ST, IL7, IL7R

Column: mmc6.xlsx-Sheet1-Unnamed_1
Genes (9): CCL11, CCL16, CCL24, CCL28, CCL3, CCL4, CCL4L2, CCL5, CCL8

Column: mmc6.xlsx-Sheet1-Unnamed_8
Genes (12): CCL11, CCL16, CCL17, CCL2, CCL20, CCL23, CCL28, CCL3, CCL4, CCL4L2, CCL5, CCL7

Column: mmc6.xlsx-Sheet1-Unnamed_21
Genes (8): CXCL10, CXCL14, CXCL16, CXCL2, CXCL3, CXCL5, CXCL6, CXCL8

Column: mmc6.xlsx-Sheet1-Unnamed_27
Genes (24): IL10RA, IL12A, IL12RB1, IL12RB2, IL15, IL15RA, IL16, IL18BP, IL18R1, IL18RAP, IL1B, IL1RN, IL23A, IL24, IL2RA, IL2RB, IL32, IL4, IL4R, IL5, IL6, IL6ST, IL7, IL7R

Column: mmc6.xlsx-Sheet1-Unnamed_34
Genes (28): IL10, IL10RA, IL12A, IL12RB1, IL12RB2, IL13, IL15, IL15RA, IL16, IL17C, IL18, IL18BP, IL18R1, IL18RAP, IL1A, IL1B, IL1RN, IL23A, IL24, IL2RA, IL2RB, IL32, IL4, IL4R, IL6, IL6ST, IL7, IL7R

Column: mmc9.xlsx-Sheet1-Table_S8_Reference_gene_sets_used_for_cytokine_chemokine_and_interleukin_module_scoring
Genes (20): CCL11, CCL16, CCL17, CCL18, CCL19, CCL2, CCL20, CCL22, CCL23, CCL24, CCL25, CCL27, CCL28, CCL3, CCL3L1, CCL4, CCL4L2, CCL5, CCL7, CCL8

Column: mmc9.xlsx-Sheet1-Unnamed_1
Genes (12): CX3CL1, CXCL1, CXCL10, CXCL11, CXCL14, CXCL16, CXCL2, CXCL3, CXCL5, CXCL6, CXCL8, CXCL9

Column: mmc9.xlsx-Sheet1-Unnamed_2
Genes (40): CXCL8, IL10, IL10RA, IL12A, IL12B, IL12RB1, IL12RB2, IL13, IL15, IL15RA, IL16, IL17C, IL18, IL18BP, IL18R1, IL18RAP, IL1A, IL1B, IL1R1, IL1RN, IL2, IL20, IL21, IL22, IL23A, IL23R, IL24, IL26, IL27, IL2RA, IL2RB, IL32, IL33, IL4, IL4R, IL5, IL6, IL6ST, IL7, IL7R
